Paper: PMC9498645
Source: Rummagene, which extracts columns of genes from supplementary tables. Genes are given as human symbols even where the study used another organism, and not in the table's order.

Column: genes-13-01538.nxml--Gene
Caption: be significantly upregulated and 29 significantly downregulated in breast cancer tissues (Table 1 and **Table 2**)  Predicted extracellularly targeted genes/proteins significantly downregulated in breast cancerADAMTS1BMP2BMP4CHRDL1CTGFCYR61DCNEDN1FBLN1FIGFFSTIGF1IGFBP3LAMC2LEPLPLLTFLUMMFGE8NID1OGNPDGFDPENKPROS1PTGDSPTGS2RELNSOD3PDGFAANGC1SCD59KLK1PTHLHSLPISPARCL1TIMP3
Genes (37): ADAMTS1, ANG, BMP2, BMP4, C1S, CCN1, CCN2, CD59, CHRDL1, DCN, EDN1, FBLN1, FST, IGF1, IGFBP3, KLK1, LAMC2, LEP, LPL, LTF, LUM, MFGE8, NID1, OGN, PDGFA, PDGFD, PENK, PROS1, PTGDS, PTGS2, PTHLH, RELN, SLPI, SOD3, SPARCL1, TIMP3, VEGFD
